Paper: PMC4200523
Gene lists read by software from the paper's tables and supplementary files (Rummagene). Names were converted to human gene symbols, whatever the organism studied; row order is not kept.

Column: ncomms6114-s2.xls-All_CorSNPs_in_Exons-GeneName
Caption: Supplementary Data 1Exon, TSS, and enhancer correlated SNPs. Individual worksheets are provided for all correlated SNPs identified in TSS regions, all correlated SNPs found in exons, the subset of nonsynonymous correlated SNPs found in exons, and all correlated SNPs found in the set of 28 enhancers. In all cases, the tag SNP, the LD of the correlated, and genomic information for each SNP is provided
Genes (36): RBBP8NL, DUSP10, MYNN, TMPRSS12, RPS21, POU5F1B, CDKN1A, CCND2, DIP2B, GPATCH1, ACTRT3, CABLES2, FAM186A, HSPA12A, WDR88, ATF1, LRRIQ4, LRP3, GREM1, LRRC34, BMP4, LAMA5, POU2AF2, CDH3, SCG5, FMN1, LARP4, UTP23, POU2AF3, POLD3, OSBPL2, POU2AF1, HAO1, RHPN2, LRRC31, EIF3H

Column: ncomms6114-s2.xls-NonSyn_CorSNPs_in_Exons-GENE_ID; ncomms6114-s2.xls-NonSyn_CorSNPs_in_Exons-GENE_NAME
Genes (15): BMP4, LRP3, CDH3, POU5F1B, FAM186A, UTP23, RBBP8NL, LAMA5, RHPN2, EIF3H, GPATCH1, TMPRSS12, CDKN1A, CABLES2, LRRC34

Column: ncomms6114-s4.xlsx-Sheet1-Unnamed_2
Caption: Supplementary Data 3Motif analysis of all correlated SNPs in enhancers. All SNPs having an r2> 0.1 with the 25 CRC tag SNPs were analyzed using motifs from Factorbook (http://www.factorbook.org). For those SNPs that impacted a critical position of a motif, it was determined if the change was predicted to be an improvement or a disruption. A more restrictive list including only the subset of SNP-affected motifs within the robust enhancer regions (using an r2> 0.5 cut-off) are shown in Table 5
Genes (49): ZNF143, SREBF1, ELK4, RXRA, CEBPB, NRF1, PAX5, NR2C2, BARHL2, ESR1, NFKB1, GTF3A, SRF, HNF4A, TEAD1, PRDM1, RFX5, STAT2, E2F4, TBP, TCF7L2, HSF1, EGR1, MAX, EBF1, GFI1, TCF12, TAL1, ZEB1, NR3C1, SP1, ESRRA, ZNF263, JUN, GATA1, YY1, SOX2, ELF1, CTCF, GATA3, ZNF281, BHLHE40, RUNX1, ETS1, E2F1, POU2F2, CREB1, MYC, STAT1

Column: ncomms6114-s6.xls-Down-regulated_genes-Unnamed_0
Caption: Supplementary Data 5RNA analysis of cells having a deletion of enhancer 7. Shown are the genes whose expression decreased in the cells in which enhancer 7 was deleted, as determined using Illumina HumanHT-12 v4 Expression BeadChip arrays
Genes (93): NICN1, DNPH1, ACTR5, ABCC4, TANK, NTSR1, PLCL2, AP1S2, COMTD1, SSX2IP, RDX, TMEM200A, TRIM66, NME1-NME2, NDUFV1, FGF9, ACSL5, CPVL, MKX, AP3S1, ACAD11, SESTD1, FAR1, TRAP1, IMPA1, ASNS, EMP3, GRHPR, GNAI1, MT2A, CFAP97, KHDC1L, USP46, GIT1, LRRC26, DDX41, D2HGDH, TMEM160, STAMBPL1, PKIB, SATB2, JPT1, FOXC1, TSPAN5, BIVM, MID1, GFUS, TARBP1, P2RY11, ACOX2, RAMP1, SAMD5, DDAH1, ETS2, VGF, ACAT1, JAG1, NR2F1, TMEM131L, GALNT18, FAM241A, NDUFA10, RPF1, TNS3, ERI1, EFNB2, SYCE1L, SMARCAD1, ENC1, C6orf141, PCCA, SSBP4, ADGRG6, MPC1, ARHGAP29, PDLIM5, ETFDH, NDUFS7, TBC1D19, PRR7, MYC, DDX10, ZIC2, ODAD2, CYP27B1, SAMD13, APOO, TCTN1, SAP30, CCDC25, ZDHHC2, GNG5, SEMA3A

Column: ncomms6114.nxml--RNAs_of_TSS_SNPs
Caption: cells (however, these genes are expressed in a cohort of TCGA colon tumours; see **Table 2**)  Expressed transcripts directly linked to CRC tag SNPsACTRT3, MYNN, (TERC)CDKN1AEIF3H(RP11-382A18.1)POLD3C11orf92, C11orf93, C11orf53DIP2BATF1, DIP2BBMP4GREM1CDH3, CDH1GPATCH1, RHPN2LAMA5
Genes (8): LAMA5, DIP2B, ATF1, EIF3H, GREM1, POLD3, CDKN1A, BMP4
